Paper: PMC11733203
Gene lists read by software from the paper's tables and supplementary files (Rummagene). Names were converted to human gene symbols, whatever the organism studied; row order is not kept.

Column: dddt-19-159.nxml-Table_1-Antibody
Genes (5): ACSL4, GAPDH, GPX4, HMOX1, SLC7A11
